Paper: PMC10290686
Source: Rummagene, which extracts columns of genes from supplementary tables. Genes are given as human symbols even where the study used another organism, and not in the table's order.

Column: 41467_2023_39506_MOESM4_ESM.xlsx-Fig_S6-Unnamed_0
Genes (17): CALCA, CCL2, CCL5, CXCL10, CXCL9, IL10, IL15, IL17A, IL2, IL3, IL4, IL5, IL6, IL7, IL9, LIF, VEGFA
